Paper: PMC11247331
Gene lists read by software from the paper's tables and supplementary files (Rummagene). Names were converted to human gene symbols, whatever the organism studied; row order is not kept.

Column: HEM3-8-e122-s002.xlsx-Sheet1-ABCA4
Genes (613): ABCD1, ABI1, ABL1, ABL2, ABRAXAS1, ACD, ACKR3, ACSL3, ACSL6, AFDN, AFF1, AFF3, AFF4, AKAP9, AKT1, AKT2, ALDH2, ALK, AMER1, ANKRD26, APC, ARHGAP26, ARHGEF12, ARID1A, ARID2, ARID5B, ARNT, ASPSCR1, ASXL1, ASXL2, ATIC, ATM, ATR, ATRX, AXIN2, BAP1, BARD1, BCL10, BCL11A, BCL11B, BCL2, BCL2L1, BCL3, BCL6, BCL7A, BCL9, BCOR, BCORL1, BCR, BIRC3, BLM, BMP4, BMPR1A, BRAF, BRCA1, BRCA2, BRD3, BRD4, BRIP1, BTG1, BTK, BUB1B, CAMTA1, CANT1, CARD11, CARS1, CASP10, CASP8, CBFA2T3, CBFB, CBL, CBLB, CBLC, CCDC6, CCNB1IP1, CCND1, CCND2, CCND3, CCNE1, CD19, CD22, CD274, CD33, CD38, CD47, CD52, CD74, CD79A, CD79B, CDC25A, CDC73, CDH1, CDH11, CDK12, CDK4, CDK6, CDK9, CDKN1A, CDKN1C, CDKN2A, CDKN2C, CDX2, CEBPA, CEP43, CHCHD7, CHEK1, CHEK2, CHIC2, CHN1, CIC, CIITA, CLP1, CLTC, CLTCL1, CNBP, CNTRL, COL1A1, COX6C, CREB1, CREB3L1, CREB3L2, CREBBP, CRLF2, CRTC1, CRTC3, CSF1R, CSF2RA, CSF3R, CTC1, CTNNB1, CYLD, DAXX, DDB2, DDIT3, DDX10, DDX41, DDX5, DDX6, DEK, DGCR8, DICER1, DIP2B, DIS3L2, DKC1, DNM2, DNMT1, DNMT3A, DNMT3B, DOT1L, DROSHA, DUSP10, DUX4, EBF1, ECT2L, EGFR, EIF3H, EIF4A2, ELANE, ELF4, ELK4, ELL, ELN, EML4, EP300, EPCAM, EPOR, EPS15, ERBB2, ERCC1, ERCC2, ERCC3, ERCC4, ERCC5, ERG, ETV1, ETV4, ETV5, ETV6, EWSR1, EXT1, EXT2, EZH2, EZR, FANCA, FANCB, FANCC, FANCD2, FANCE, FANCF, FANCG, FANCI, FANCL, FANCM, FAP, FBXO11, FBXW7, FCGR2B, FCRL4, FEV, FGFR1, FGFR2, FGFR3, FGFR4, FH, FHIT, FIP1L1, FLCN, FLI1, FLNA, FLT3, FNBP1, FOXL2, FOXO1, FOXO3, FOXO4, FOXP1, FRG1, FRG2, FSTL3, FUBP1, FUS, G6PC3, GAR1, GAS7, GATA1, GATA2, GATA3, GMPS, GNA11, GNAQ, GNAS, GOLGA5, GOPC, GPC3, GPHN, GREM1, H3-3A, H3-3B, H3C2, H3C3, H4C9, HAX1, HCK, HDAC1, HERPUD1, HEY1, HIP1, HLF, HMGA1, HMGA2, HNRNPA2B1, HOOK3, HOXA11, HOXA13, HOXA9, HOXB13, HOXC11, HOXC13, HOXD11, HOXD13, HRAS, HSP90AA1, HSP90AB1, IDH1, IDH2, IGF2R, IKZF1, IL2, IL21R, IL3RA, IL6ST, IL7R, IRF4, ITK, JAK1, JAK2, JAK3, JAZF1, JUN, KAT6A, KAT6B, KDM5A, KDM5C, KDM6A, KDR, KDSR, KIAA1549, KIF5B, KIT, KLF4, KLF6, KLK2, KMT2A, KMT2C, KMT2D, KNL1, KRAS, KTN1, LAMA5, LASP1, LCK, LCP1, LHFPL6, LIFR, LIG4, LMO1, LMO2, LPP, LRIG3, LYL1, MAF, MAFB, MALT1, MAML2, MAP2K1, MAP2K2, MAP2K4, MAX, MCL1, MDM2, MDM4, MECOM, MED12, MEF2D, MEN1, MET, MFN2, MITF, MLF1, MLH1, MLLT1, MLLT10, MLLT11, MLLT3, MLLT6, MN1, MNX1, MPL, MRE11, MRTFA, MS4A1, MSH2, MSH6, MSI2, MSN, MTCP1, MTOR, MUC1, MUTYH, MYB, MYC, MYCL, MYCN, MYD88, MYNN, MYSM1, NACA, NBN, NCKIPSD, NCOA1, NCOA2, NCOA4, NDRG1, NF1, NF2, NFE2L2, NFIB, NFKB2, NHP2, NIN, NKX2-1, NONO, NOP10, NOTCH1, NOTCH2, NPAT, NPM1, NR3C1, NR4A3, NRAS, NSD1, NSD2, NT5C2, NTRK1, NTRK3, NUMA1, NUP214, NUP98, NUTM1, NUTM2A, NUTM2B, OLIG2, OMD, OTX2, P2RY8, PALB2, PALLD, PARN, PATZ1, PAX3, PAX5, PAX7, PAX8, PBRM1, PBX1, PCM1, PCSK7, PDCD1LG2, PDE4DIP, PDGFB, PDGFRA, PDGFRB, PER1, PHF6, PHOX2B, PICALM, PIGA, PIK3CA, PIK3CB, PIK3CD, PIK3CG, PIK3R1, PIM1, PINK1, PLAG1, PMEL, PML, PMS1, PMS2, POLD1, POLD3, POLE, POT1, POU2AF1, POU2AF3, POU5F1, PPARG, PPM1D, PPP2R1A, PRCC, PRDM1, PRDM16, PRF1, PRKAR1A, PRRX1, PSIP1, PTCH1, PTCH2, PTEN, PTPN11, PTPN2, RAB27A, RABEP1, RAD50, RAD51B, RAD51C, RAD51D, RAF1, RAG1, RAG2, RALGDS, RANBP17, RAP1GDS1, RARA, RB1, RBM15, RBM8A, RECQL4, REL, RET, RHBDF2, RHOH, RHPN2, RMI2, RNF213, ROS1, RPA1, RPL11, RPL22, RPL35A, RPL5, RPN1, RPS10, RPS17, RPS19, RPS24, RPS26, RPS7, RTEL1, RUNX1, SAMD9L, SBDS, SCG5, SCN9A, SDC4, SDHA, SDHAF2, SDHB, SDHC, SDHD, SET, SETBP1, SETD2, SF3B1, SFPQ, SH2B3, SH2D1A, SH3GL1, SHOC2, SHROOM2, SIX1, SIX2, SLC34A2, SLC45A3, SMAD4, SMAD7, SMAD9, SMARCA4, SMARCB1, SMC1A, SMO, SNX29, SOCS1, SOS1, SOX2, SPECC1, SPRED1, SRC, SRGAP3, SRSF2, SRSF3, SS18, SS18L1, SSX1, SSX4, STAG2, STAT3, STAT5A, STAT5B, STK11, STX11, STXBP2, SUFU, SUZ12, SYK, TAF15, TAL1, TAL2, TCEA1, TCF12, TCF3, TCF7L1, TCF7L2, TCL1A, TENT5C, TERT, TET1, TET2, TFE3, TFG, TFPT, TFRC, TGFBR1, TGFBR2, THPO, THRAP3, TINF2, TLX1, TLX3, TMEM127, TMPRSS2, TNFAIP3, TNFRSF14, TNFRSF17, TOP1, TP53, TPM3, TPM4, TPR, TRIM24, TRIM27, TRIM28, TRIM33, TRIP11, TSC1, TSC2, TSHR, TTL, TYK2, U2AF1, UNC13D, USB1, USP6, VHL, VTI1A, WAS, WDCP, WIF1, WRAP53, WRN, WT1, WWTR1, XPA, XPC, XPO1, XRCC2, YWHAE, ZBTB16, ZMYM2, ZNF331, ZNF384, ZNF521, ZRSR2
